Paper: PMC9374437
Source: Rummagene, which extracts columns of genes from supplementary tables. Genes are given as human symbols even where the study used another organism, and not in the table's order.

Column: elife-71591-fig6-data1.xlsx-Sheet1-Figure_6B_mRNA_expression_levels_in_hESC_and_hiPSC_derived_FoP-Heps_generated_with_4TFs_cultured_in_3D
Caption: Individual measurements and statistical tests related to Figure 6
Genes (6): AFP ALB APOA1 G6PC1 SERPINA1 UGT1A6

Column: elife-71591-fig5-data1.xlsx-Sheet1-Figure_5A_CYP3A4_activity_levels_in_hESC_and_hiPSC_derived_FoP-Heps_generated_with_4TFs_HLCs_and_PHHs
Caption: Individual measurements and statistical tests related to Figure 5 and corresponding supplements
Genes (15): ALB APOA1 CYP2A6 CYP2C8 CYP2C9 CYP3A4 FASN FOXA3 G6PC1 HNF1A NR1H4 ONECUT1 PCK1 UGT1A1 UGT1A6

Column: elife-71591-fig2-data1.xlsx-Sheet1-Figure_2B_CYP3A4_activity_levels_in_HLCs_and_PHHs
Caption: Individual measurements and statistical tests related to Figure 2 and corresponding supplements
Genes (15): AFP ALB CYP2A6 CYP2C9 CYP3A4 FOXA3 HHEX HNF1A HNF4A NANOG ONECUT1 POU5F1 SERPINA1 SOX17 TBX3
